Paper: PMC11336098 (part 7 of 7)
Gene lists read by software from the paper's tables and supplementary files (Rummagene). Names were converted to human gene symbols, whatever the organism studied; row order is not kept.

Column: 41598_2024_70235_MOESM1_ESM.pdf-876-USP45
Genes (31): USP48, USP53, USP54, UTP15, UTP25, VAPB, VASP, VHL, VIRMA, VN1R4, VPS11, VPS13D, VPS16, VPS28, VPS37A, VPS37C, VPS4A, VPS51, VPS72, VSIG10L, VTA1, VWA1, VWA5A, VWA7, VWCE, WAC, WASHC1, WASL, WBP1, WBP11, WBP1L

Column: 41598_2024_70235_MOESM1_ESM.pdf-877-WDR1
Genes (34): WDR11, WDR20, WDR3, WDR5, WDR59, WDR6, WDR76, WDR91, WDSUB1, WDTC1, WEE2, WFDC3, WFIKKN2, WNK1, WNT5A, WRN, WSB2, WSCD1, WTAP, WWC1, XPO7, XRN1, XRN2, YAF2, YBX1, YES1, YIPF2, YJU2B, YTHDF3, YWHAH, YWHAZ, ZBED3, ZBTB16, ZBTB21

Column: 41598_2024_70235_MOESM1_ESM.pdf-878-ZBTB24
Genes (28): ZBTB24, ZBTB25, ZBTB39, ZBTB4, ZBTB40, ZBTB41, ZBTB44, ZBTB6, ZBTB7A, ZBTB7C, ZBTB9, ZC3H14, ZC3H15, ZC3H4, ZC3HAV1L, ZCCHC14, ZCCHC7, ZCCHC8, ZCCHC9, ZCWPW2, ZDHHC12, ZDHHC13, ZDHHC17, ZDHHC20, ZDHHC24, ZDHHC5, ZEB2, ZFAND3

Column: 41598_2024_70235_MOESM1_ESM.pdf-879-ZFAND6
Genes (28): ZFP2, ZFP3, ZFP36L2, ZFP41, ZFP82, ZFR, ZFTRAF1, ZFX, ZFYVE1, ZFYVE16, ZFYVE28, ZGPAT, ZKSCAN1, ZMAT3, ZMIZ1, ZMIZ2, ZMYM1, ZMYM3, ZMYM5, ZMYND19, ZNF135, ZNF143, ZNF146, ZNF148, ZNF165, ZNF197, ZNF2, ZNF202

Column: 41598_2024_70235_MOESM1_ESM.pdf-880-ZNF207
Genes (31): ZNF207, ZNF211, ZNF219, ZNF24, ZNF250, ZNF256, ZNF260, ZNF266, ZNF280C, ZNF286A, ZNF326, ZNF335, ZNF34, ZNF345, ZNF354A, ZNF383, ZNF395, ZNF398, ZNF408, ZNF410, ZNF418, ZNF423, ZNF425, ZNF445, ZNF451, ZNF462, ZNF470, ZNF48, ZNF532, ZNF536, ZNF555

Column: 41598_2024_70235_MOESM1_ESM.pdf-881-ZNF558
Genes (25): ZNF558, ZNF568, ZNF574, ZNF592, ZNF598, ZNF606, ZNF607, ZNF615, ZNF621, ZNF623, ZNF639, ZNF658, ZNF664, ZNF665, ZNF667, ZNF674, ZNF7, ZNF709, ZNF711, ZNF740, ZNF750, ZNF772, ZNF782, ZNF785, ZNF79

Column: 41598_2024_70235_MOESM1_ESM.pdf-882-ZNF845
Genes (16): ZNF862, ZNF883, ZNFX1, ZNHIT1, ZNHIT2, ZNHIT3, ZNRF3, ZPR1, ZSCAN12, ZSCAN21, ZSCAN31, ZSCAN32, ZSWIM4, ZSWIM6, ZSWIM7, ZZZ3

Column: 41598_2024_70235_MOESM1_ESM.pdf-883-Gene_Name
Genes (31): AARS2, ABCA1, ABCA3, ABCA5, ABCA6, ABCB11, ABCC1, ABCC4, ABCD4, ABCF2, ABCF3, ABHD10, ABHD12, ABHD14A, ABHD17A, ABI1, ABITRAM, ABL2, ABLIM1, ABRA, ABRACL, ABTB1, ABTB2, ACAP3, ACBD5, ACBD7, ACER2, ACIN1, ACO1, ACOD1, ACP2

Column: 41598_2024_70235_MOESM1_ESM.pdf-884-ACSF3
Genes (32): ACSM4, ACTMAP, ACTN1, ACTR8, ACVR2B, ADAM12, ADAM15, ADAM22, ADAM30, ADAMTS16, ADAMTS18, ADAMTS2, ADAMTS8, ADAMTS9, ADAMTSL2, ADAR, ADCY6, ADD3, ADGRB3, ADGRE5, ADGRG1, ADGRG6, ADIPOR1, ADM, ADNP, ADORA1, ADRB2, AFDN, AFF2, AFF4, AFG2B, AFTPH

Column: 41598_2024_70235_MOESM1_ESM.pdf-885-AGBL3
Genes (28): AGFG2, AGGF1, AGPAT1, AGPAT3, AHCY, AHCYL1, AHDC1, AHNAK, AHRR, AHSP, AIFM2, AIPL1, AK1, AK4, AKAP17A, AKAP5, AKAP8L, AKR1B1, AKR1D1, AKR7A2, AKT3, ALAS2, ALDH1A1, ALDH1L2, ALDH6A1, ALDH7A1, ALDOA, ALG11

Column: 41598_2024_70235_MOESM1_ESM.pdf-886-ALG5
Genes (29): ALG6, ALG8, ALKBH1, ALOX5AP, ALPK3, ALS2, ALX3, ALYREF, AMBRA1, AMOTL1, AMT, AMY2A, AMY2B, AMZ2, ANG, ANGEL2, ANGPTL2, ANGPTL3, ANGPTL4, ANKDD1B, ANKFY1, ANKRD11, ANKRD12, ANKRD13C, ANKRD26, ANKRD28, ANKRD29, ANKRD45, ANKRD50

Column: 41598_2024_70235_MOESM1_ESM.pdf-887-ANKS3
Genes (31): ANLN, ANO10, ANO4, ANO7, ANOS1, ANXA1, ANXA2, ANXA3, AOC1, AP1G2, AP1M2, AP2A1, AP2A2, AP4B1, AP5B1, APAF1, APBB1IP, APBB2, APC, APEH, APELA, APEX1, APH1B, APLF, APOD, APP, ARAF, AREL1, ARFGEF2, ARFGEF3, ARFIP1

Column: 41598_2024_70235_MOESM1_ESM.pdf-888-ARFRP1
Genes (31): ARHGAP11A, ARHGAP26, ARHGAP28, ARHGAP29, ARHGAP30, ARHGAP31, ARHGAP32, ARHGAP8, ARHGDIA, ARHGDIB, ARHGEF12, ARHGEF2, ARHGEF25, ARHGEF39, ARHGEF4, ARIH1, ARL15, ARL16, ARL6IP4, ARMCX2, ARMCX3, ARMCX6, ARPC2, ARPP21, ARRDC4, ARSA, ARSB, ARSD, ARSG, ASAH1, ASB15

Column: 41598_2024_70235_MOESM1_ESM.pdf-889-ASNSD1
Genes (31): ASNSD1, ASPH, ASPN, ASPSCR1, ASXL2, ATAD2B, ATE1, ATF1, ATF3, ATF6, ATF7IP2, ATG101, ATG13, ATG14, ATG16L1, ATG2A, ATG5, ATL2, ATL3, ATM, ATOSA, ATP13A1, ATP13A2, ATP13A3, ATP1A1, ATP1B1, ATP1B2, ATP5MC1, ATP5MJ, ATP5PB, ATP5PF

Column: 41598_2024_70235_MOESM1_ESM.pdf-890-ATP8A2
Genes (26): ATRIP, ATRX, AUTS2, AVIL, AVPI1, AXL, B3GALT6, B3GAT2, B3GNT4, B3GNT5, B3GNT6, B4GALT4, BABAM1, BACE2, BACH1, BAD, BAG1, BAG4, BAHD1, BAIAP2, BANP, BAZ2B, BBLN, BBS10, BBX, BCAP29

Column: 41598_2024_70235_MOESM1_ESM.pdf-891-BCAP31
Genes (29): BCAP31, BCAR1, BCAS2, BCKDHA, BCL2L1, BCL2L14, BCL2L15, BCL9, BEST4, BFAR, BHLHA15, BHLHE41, BHMT, BICDL1, BIRC3, BIRC6, BIVM, BLTP1, BLTP2, BLTP3A, BLTP3B, BLZF1, BMAL1, BMP1, BMP15, BMP2, BMP3, BMPR1B, BNIP2

Column: 41598_2024_70235_MOESM1_ESM.pdf-892-BNIP5
Genes (24): BOC, BOD1, BOLA2B, BORCS6, BPHL, BPTF, BRAF, BRCA1, BRD10, BRD2, BRD3, BRD7, BRD9, BRI3BP, BRIX1, BRMS1, BRPF1, BRSK1, BSND, BSPRY, BST2, BTBD2, BTF3L4, BUB3

Column: 41598_2024_70235_MOESM1_ESM.pdf-894-CACNA1A
Genes (28): CACNA1B, CACNA2D2, CACNB1, CACNB2, CACNB3, CACNG4, CALCOCO1, CALHM2, CALM1, CALR, CAMK1, CAMK1D, CAMK2G, CAMSAP1, CAMTA2, CAP1, CAPN15, CAPRIN2, CAPS, CARF, CASD1, CASP6, CAST, CBFA2T2, CBLL1, CBS, CBX5, CC2D2A

Column: 41598_2024_70235_MOESM1_ESM.pdf-895-CCDC106
Genes (32): CCDC106, CCDC107, CCDC125, CCDC127, CCDC154, CCDC157, CCDC180, CCDC181, CCDC183, CCDC194, CCDC27, CCDC50, CCDC61, CCDC68, CCDC9, CCDC97, CCHCR1, CCL22, CCM2, CCNC, CCNG1, CCNH, CCNL2, CCNT2, CCNY, CCRL2, CCS, CCSER2, CCT2, CD19, CD1D, CD200

Column: 41598_2024_70235_MOESM1_ESM.pdf-896-CD55
Genes (32): CD81, CD82, CD86, CDC20, CDC42BPG, CDC42SE2, CDC45, CDC7, CDCA2, CDCA3, CDCA7, CDH1, CDH11, CDH13, CDH18, CDH20, CDH23, CDH24, CDH6, CDK11B, CDK18, CDK2, CDK20, CDK2AP1, CDK2AP2, CDK5RAP1, CDK5RAP2, CDK6, CDK9, CDKL2, CDON, CDT1

Column: 41598_2024_70235_MOESM1_ESM.pdf-897-CECR2
Genes (29): CELF2, CELSR3, CENPE, CENPI, CENPK, CENPO, CENPS, CENPT, CENPV, CEP120, CEP131, CEP164, CEP170B, CEP192, CEP295, CEP350, CEP41, CEP68, CEP89, CEP95, CERS1, CERS2, CERS3, CES2, CES3, CFAP251, CFAP418, CFAP44, CFAP52

Column: 41598_2024_70235_MOESM1_ESM.pdf-898-CFAP91
Genes (24): CFB, CFI, CGGBP1, CGNL1, CGRRF1, CHAC1, CHD3, CHD7, CHEK2, CHFR, CHML, CHMP1B, CHMP2A, CHMP5, CHP2, CHRDL1, CHRND, CHST15, CHST7, CHTF8, CHURC1, CIART, CIC, CINP

Column: 41598_2024_70235_MOESM1_ESM.pdf-899-CITED4
Genes (29): CIZ1, CKAP4, CKAP5, CKM, CKMT1A, CLASP2, CLASRP, CLCC1, CLCN3, CLDN10, CLDN11, CLDN15, CLDN34, CLEC11A, CLEC16A, CLHC1, CLIC4, CLIP2, CLK2, CLMN, CLSTN1, CLYBL, CMTM5, CMTM6, CNBP, CNDP2, CNNM3, CNOT11, CNOT2

Column: 41598_2024_70235_MOESM1_ESM.pdf-900-CNOT4
Genes (28): CNP, CNPPD1, CNST, CNTLN, CNTN1, CNTN3, CNTRL, COA6, COBL, COL4A1, COL4A5, COLEC11, COLGALT1, COMMD1, COPG1, COPS4, COPZ2, COX10, COX4I2, CPLANE1, CPPED1, CPSF1, CPSF6, CRADD, CRB3, CRCT1, CREB1, CREBZF

Column: 41598_2024_70235_MOESM1_ESM.pdf-901-CRELD2
Genes (33): CRIM1, CRIP1, CRIP3, CROCC, CRPPA, CRY2, CRYAB, CSGALNACT2, CSMD2, CSNK1D, CSNK1G1, CSNK2A2, CST3, CSTB, CSTF2, CTBP1, CTBP2, CTCF, CTDP1, CTDSP1, CTDSP2, CTDSPL2, CTH, CTHRC1, CTIF, CTNNA2, CTSS, CTXN1, CUL1, CUL2, CUL9, CWF19L2, CWH43

Column: 41598_2024_70235_MOESM1_ESM.pdf-902-CXCL9
Genes (28): CYB561A3, CYB5R2, CYLD, CYP1B1, CYP2U1, CYP4F3, CYP7A1, CYREN, DAAM1, DAAM2, DAZAP1, DBNDD2, DCAF11, DCAF15, DCAF7, DCBLD2, DCHS1, DCP1A, DCP1B, DCPS, DCSTAMP, DCTN6, DCUN1D2, DCUN1D4, DCUN1D5, DDHD1, DDIAS, DDIT3

Column: 41598_2024_70235_MOESM1_ESM.pdf-903-DDRGK1
Genes (32): DDX11, DDX17, DDX18, DDX19B, DDX20, DDX23, DDX24, DDX28, DDX46, DDX50, DECR2, DEDD2, DELE1, DENND10, DENND2D, DENND4A, DENND4B, DEPDC1, DEPDC1B, DEPDC4, DEPDC5, DERA, DESI1, DFFA, DGCR8, DGUOK, DHCR7, DHPS, DHRS13, DHRS3, DHRS7, DHX34

Column: 41598_2024_70235_MOESM1_ESM.pdf-904-DHX38
Genes (29): DHX38, DHX58, DIABLO, DIAPH1, DIAPH3, DIDO1, DIMT1, DIP2C, DIPK2A, DIS3L2, DISC1, DKKL1, DLC1, DLD, DLG1, DLG3, DLG4, DLST, DLX5, DMAP1, DMBX1, DMTF1, DNA2, DNAAF2, DNAH1, DNAH2, DNAH3, DNAJA4, DNAJB14

Column: 41598_2024_70235_MOESM1_ESM.pdf-905-DNAJC13
Genes (25): DNAJC14, DNAJC2, DNAJC25, DNAJC28, DNAJC4, DNAL4, DNHD1, DNLZ, DNM1L, DOCK9, DPH1, DPH5, DPP3, DPP8, DPP9, DPY19L1, DPY19L3, DRAM1, DRG1, DRG2, DSCC1, DST, DTNB, DTX4, DUS1L

Column: 41598_2024_70235_MOESM1_ESM.pdf-906-DUSP11
Genes (28): DUSP7, DYNC1H1, DYNC1I2, DYNLT1, DZIP3, E2F3, EARS2, ECH1, ECHDC1, ECHDC3, ECI2, ECM1, ECPAS, ECT2, ECT2L, EDF1, EEIG1, EEIG2, EEPD1, EFEMP1, EFHC2, EFL1, EGFR, EGLN1, EGR2, EGR3, EHBP1, EHMT1

Column: 41598_2024_70235_MOESM1_ESM.pdf-907-EIF2AK4
Genes (27): EIF2B5, EIF2S2, EIF2S3, EIF3J, EIF4A2, EIF4E2, EIF4ENIF1, EIF4G1, EIF4G3, ELAVL1, ELAVL2, ELF2, ELF3, ELOB, ELP1, EMD, EML6, EMSY, ENAH, ENO3, ENO4, ENOPH1, ENPP3, ENTPD5, ENTPD8, EP400, EPB41L3

Column: 41598_2024_70235_MOESM1_ESM.pdf-908-EPB41L4B
Genes (30): EPB41L5, EPC1, EPCAM, EPHB4, EPN1, EPPK1, EPS15L1, ERAL1, ERAS, ERCC5, EREG, ERG28, ERICH4, ERLIN1, ERLIN2, ESD, ESPL1, ESRRA, ETV3, EVI5, EVI5L, EXD2, EXOC1, EXOC3, EXOC6, EXOC6B, EXOG, EXTL3, EZH1, F2RL3

Column: 41598_2024_70235_MOESM1_ESM.pdf-909-FABP4
Genes (29): FADS3, FAHD1, FAM107A, FAM107B, FAM111B, FAM117B, FAM133B, FAM13A, FAM13B, FAM149A, FAM156A, FAM161A, FAM161B, FAM168A, FAM171A2, FAM217B, FAM219A, FAM219B, FAM227A, FAM3D, FANCD2, FANCG, FANCL, FARP1, SACK1D, SIRAL2, TSLIG3A, ZBED11, ZBED8

Column: 41598_2024_70235_MOESM1_ESM.pdf-910-FASN
Genes (28): FASTKD1, FASTKD3, FAT1, FBLN1, FBRS, FBXL17, FBXL6, FBXO21, FBXO22, FBXO34, FBXO38, FBXO42, FBXO6, FBXO7, FBXW2, FBXW4, FCGRT, FDPS, FDX2, FER, FER1L5, FGD5, FGFR2, FGFRL1, FHIP1B, FHIT, FHL2, FICD

Column: 41598_2024_70235_MOESM1_ESM.pdf-911-FIGNL1
Genes (25): FIGNL1, FJX1, FKBP10, FKBP2, FKBP5, FKRP, FKTN, FLCN, FLG, FLYWCH2, FMN1, FMN2, FMNL1, FMO5, FNBP4, FNDC1, FNDC4, FOCAD, FOLR2, FOSB, FOSL1, FOXF1, FOXJ3, FOXL2, FOXM1

Column: 41598_2024_70235_MOESM1_ESM.pdf-912-FOXO1
Genes (20): FOXQ1, FRMD4A, FRRS1, FRS2, FRYL, FSIP2, FTCD, FTH1, FTSJ1, FUOM, FUT1, FUT2, FUT8, FXYD3, FXYD6, FYB1, FYTTD1, FZD4, FZD6, GAA

Column: 41598_2024_70235_MOESM1_ESM.pdf-913-GALC
Genes (29): GALM, GALNT13, GALNT16, GALNT7, GANC, GAPVD1, GAREM1, GARIN5B, GARNL3, GASK1B, GATAD2A, GATC, GATD1, GBE1, GBF1, GCA, GCC2, GDAP2, GDF7, GEMIN5, GEMIN6, GFRA3, GGA2, GIGYF1, GIGYF2, GINM1, GJA10, GJA9, GJB7

Column: 41598_2024_70235_MOESM1_ESM.pdf-914-GLB1L
Genes (27): GLCCI1, GLCE, GLDC, GLI4, GLIPR1, GLIS3, GLMP, GLT8D1, GLT8D2, GLYR1, GM2A, GMEB1, GMEB2, GMIP, GMNN, GMPR, GMPS, GNAQ, GNB2, GNB5, GNG10, GNL2, GNL3, GNPAT, GNPDA1, GNPDA2, GOLGA2

Column: 41598_2024_70235_MOESM1_ESM.pdf-915-GOLGA2
Genes (31): GOLGA7, GOLIM4, GOLPH3, GON4L, GORASP1, GOT1L1, GPAM, GPBAR1, GPBP1, GPC1, GPC4, GPCPD1, GPD1, GPN3, GPR108, GPR146, GPR153, GPR155, GPR161, GPR176, GPR19, GPR39, GRAMD1B, GRAP2, GRB14, GRB2, GREB1, GRIK2, GRIK5, GRIN2C, GRK6

Column: 41598_2024_70235_MOESM1_ESM.pdf-916-GSAP
Genes (29): GSTM3, GSTM4, GSTM5, GSTO1, GSTT1, GTF2A1L, GTF2A2, GTF2H2, GTF2H4, GTF3A, GTF3C1, GTF3C3, GTPBP2, GTSE1, GUCD1, GUCY1A1, GUCY2C, GUF1, GUK1, GULP1, GZF1, H1-6, H2AC7, H2AX, H3C1, H4C1, HACD1, HAP1, QTMAN

Column: 41598_2024_70235_MOESM1_ESM.pdf-917-HAUS4
Genes (28): HAUS6, HAUS7, HCRT, HDAC11, HDAC3, HDDC2, HDGFL2, HDGFL3, HDHD5, HDLBP, HEATR1, HEATR5A, HECTD1, HELB, HELZ, HEMK1, HERC1, HERC4, HEXB, HEXD, HGF, HGS, HGSNAT, HHIPL2, HINFP, HIPK3, HIRA, HIVEP1

Column: 41598_2024_70235_MOESM1_ESM.pdf-918-HLA-B
Genes (30): HLA-DQA2, HM13, HMBOX1, HMCN2, HMG20B, HMGB1, HMGN3, HMGXB4, HMMR, HNF4A, HNRNPA2B1, HNRNPAB, HNRNPF, HNRNPH1, HNRNPL, HNRNPLL, HNRNPM, HNRNPU, HNRNPUL2, HOATZ, HOPX, HOXB1, HOXB2, HP1BP3, HPD, HPGD, HPS1, HPS4, HPS5, HS1BP3

Column: 41598_2024_70235_MOESM1_ESM.pdf-919-HSCB
Genes (30): HSD11B2, HSD3B2, HSP90AB1, HSPA8, HSPB6, HSPB9, HSPG2, HTR5A, HTT, HUWE1, IBTK, ID1, IDH1, IDUA, IER3, IFI30, IFI44, IFIH1, IFNA2, IFNGR2, IFRD2, IFT20, IFT46, IFT56, IFT80, IFT81, IGF1, IGF2R, IGFBP6, IGFBP7

Column: 41598_2024_70235_MOESM1_ESM.pdf-920-IKZF5
Genes (31): IL17A, IL17RA, IL17RD, IL18BP, IL22, IL33R, IL34, IL6ST, ILF3, ILK, IMMT, IMPA1, IMPACT, IMPDH1, IMPG2, INCENP, INF2, ING1, ING2, ING3, ING4, INPP4A, INSIG1, INSIG2, INSL5, INTS12, INTS13, INTS6, INTS6L, INTU, IP6K2

Column: 41598_2024_70235_MOESM1_ESM.pdf-921-IPO9
Genes (32): IQCB1, IQCK, IQCN, IRF2BP2, IRS2, IRX3, ISCA1, ISCA2, ISG20L2, IST1, ITGA2B, ITGA5, ITGAE, ITGAL, ITGB3, ITPK1, ITPKC, ITPRID2, ITPRIPL2, IVNS1ABP, IWS1, JADE1, JADE2, JAK3, JAM2, JAM3, JKAMP, JMJD4, JMJD7, JMY, KANSL1, KLHL27

Column: 41598_2024_70235_MOESM1_ESM.pdf-922-KANSL2
Genes (31): KAT7, KATNAL1, KATNIP, KAZALD1, KBTBD11, KBTBD2, KBTBD4, KCNA4, KCNG2, KCNK2, KCNN1, KCNQ1, KCNRG, KCP, KCTD13, KCTD15, KCTD2, KCTD20, KCTD21, KCTD5, KCTD6, KCTD8, KDM5C, KEAP1, KGD4, KHSRP, KIAA0232, KIAA0513, KIAA0753, KIAA0930, KIAA1217

Column: 41598_2024_70235_MOESM1_ESM.pdf-923-KIAA1217
Genes (29): KIAA1328, KIAA1586, KIAA2013, KIDINS220, KIF13B, KIF14, KIF18B, KIF20A, KIF22, KIF23, KIF26B, KIF2A, KIF4A, KIF9, KIFBP, KLC2, KLC4, KLF11, KLF7, KLHL2, KLHL25, KLHL5, KLHL7, KMT2A, KMT2B, KMT2C, KMT2D, KMT5B, KNDC1

Column: 41598_2024_70235_MOESM1_ESM.pdf-924-KRIT1
Genes (23): KRR1, KRT17, KTN1, L3HYPDH, L3MBTL3, LACC1, LAGE3, LAMA2, LAMA3, LAMB4, LAMP2, LARGE1, LARP1, LARP1B, LARP7, LATS2, LBX2, LCLAT1, LCN6, LCP1, LDB1, LDHC, LDHD

Column: 41598_2024_70235_MOESM1_ESM.pdf-925-LDLRAD3
Genes (17): LEPROTL1, LGALS3BP, LGR4, LGR6, LHCGR, LIN52, LIN54, LIN7C, LIPM, LLGL1, LMBR1, LMBR1L, LMBRD2, LMNTD2, LMTK2, LMTK3, LNX2

Column: 41598_2024_70235_MOESM1_ESM.pdf-926-LOC106782066
Genes (29): LOXHD1, LPCAT2, LPIN2, LPP, LRAT, LRBA, LRCH1, LRFN2, LRIF1, LRIG2, LRP1, LRP1B, LRP5, LRP8, LRRC32, LRRC42, LRRC45, LRRC63, LRRC70, LRRFIP2, LRRIQ1, LRRTM1, LRTM1, LSM1, LSM14A, LSM4, LSS, LTBP2, LTBP3

Column: 41598_2024_70235_MOESM1_ESM.pdf-927-LTBP3
Genes (30): LTF, LTO1, LY6G5C, LYRM4, LYSMD4, MAD2L2, MADD, MAF1, MAGEB18, MAGED4, MAIP1, MAJIN, MAK, MAN1B1, MAN2A1, MAN2A2, MANSC1, MAP10, MAP1A, MAP2, MAP2K5, MAP2K7, MAP3K11, MAP3K5, MAP4, MAP4K2, MAP7D3, MAPK11, MAPK15, MAPK4

Column: 41598_2024_70235_MOESM1_ESM.pdf-928-MAPK9
Genes (33): MAPKAP1, MAPKAPK2, MARCHF3, MARK3, MARS2, MARVELD1, MARVELD2, MAST4, MATCAP1, MBD1, MBD2, MBD3, MBD5, MBD6, MBNL3, MBOAT7, MBTD1, MCCC2, MCEE, MCM3AP, MCM5, MCTP1, MDC1, MDFI, MDFIC, MDM2, MDP1, ME2, MED12L, MED15, MED16, MED18, MED7

Column: 41598_2024_70235_MOESM1_ESM.pdf-929-MEF2A
Genes (34): MEFV, MEGF8, MEGF9, MEMO1, MEPCE, MEPE, MEST, METAP2, METRNL, METTL14, METTL15, METTL16, METTL17, METTL21A, METTL2A, METTL4, METTL5, METTL6, MEX3C, MEX3D, MFF, MFN2, MFSD1, MFSD11, MGA, MGAT1, MGAT5, MGME1, MGRN1, MIA3, MIB2, MICAL1, MICAL3, SLC67A2

Column: 41598_2024_70235_MOESM1_ESM.pdf-930-MICB
Genes (33): MICU3, MIDN, MIEF1, MIER1, MIF, MIGA1, MIIP, MIOS, MIS12, MITD1, MIX23, MKI67, MKKS, MKNK1, MKX, MLEC, MLLT1, MLLT3, MLLT6, MMAB, MMD, MME, MMP17, MMP23B, MNS1, MNT, MOB3A, MOCOS, MOCS1, MOGS, MON1A, MON2, MORC4

Column: 41598_2024_70235_MOESM1_ESM.pdf-931-MPHOSPH8
Genes (31): MPHOSPH9, MPL, MPRIP, MPV17L, MRC2, MRE11, MRGBP, MRI1, MRM3, MROH1, MROH5, MRPL10, MRPL16, MRPL17, MRPL21, MRPL3, MRPL37, MRPL45, MRPL46, MRPL51, MRPL53, MRPL58, MRPS11, MRPS18B, MRPS33, MRPS35, MRPS5, MS4A1, MSH3, MSH5, MSL3

Column: 41598_2024_70235_MOESM1_ESM.pdf-948-MTFR2
Genes (34): MTHFD2, MTIF2, MTIF3, MTMR1, MTMR3, MTMR6, MTOR, MTPAP, MTRFR, MUC12, MUC16, MUS81, MVP, MXI1, MYADM, MYB, MYBL2, MYBPC1, MYBPC3, MYC, MYCBP2, MYCN, MYCT1, MYL9, MYLK3, MYNN, MYO15B, MYO18A, MYO1A, MYO1C, MYO1D, MYO1F, MYO7A, MYO9A

Column: 41598_2024_70235_MOESM1_ESM.pdf-949-MYO9B
Genes (29): MYO9B, MYOZ1, MYPN, MYRF, MZF1, NAA25, NAA30, NAA35, NAALADL2, NAB2, NABP2, NACA, NAGS, NAMPT, NAP1L4, NAP1L5, NAPEPLD, NARS2, NAT9, NAXE, NBR1, NCAM1, NCAPD2, NCKAP1, NCOA2, NCOA3, NCR3LG1, NCS1, NDOR1

Column: 41598_2024_70235_MOESM1_ESM.pdf-950-NDP
Genes (31): NDRG2, NDRG3, NDUFA10, NDUFA13, NDUFAF3, NECAB1, NEDD1, NEDD4L, NEIL1, NEK4, NEK7, NELFA, NELFCD, NELFE, NETO2, NEURL2, NFAT5, NFATC2IP, NFE2L1, NFIC, NFYB, NFYC, NGDN, NHS, NID2, NIM1K, NIN, NIP7, NIPBL, NIPSNAP1, NIPSNAP3A

Column: 41598_2024_70235_MOESM1_ESM.pdf-951-NKD1
Genes (31): NKIRAS2, NLGN2, NLGN3, NME3, NMRAL1, NOL10, NOL6, NOL8, NOLC1, NOMO1, NOP9, NOX1, NOXA1, NPAS3, NPAT, NPC1, NPR1, NPRL3, NPTN, NR1H3, NR2C2AP, NR2E1, NR4A1, NR4A3, NR5A2, NR6A1, NRAP, NRF1, NRG1, NRXN1, NSD2

Column: 41598_2024_70235_MOESM1_ESM.pdf-952-NSD2
Genes (30): NSMCE4A, NT5C, NTMT1, NTN3, NTPCR, NUDT11, NUDT19, NUDT4, NUFIP2, NUMA1, NUMB, NUP133, NUP153, NUP210, NUP54, NUP98, NXF1, NXPH1, NXT1, OBP2B, OCA2, OCRL, ODC1, ODF2, OGFRL1, OGT, OLFML1, OMD, OPA1, OPHN1

Column: 41598_2024_70235_MOESM1_ESM.pdf-953-OR51I1
Genes (30): OR51V1, OR6C4, ORAI1, ORC3, ORC4, ORMDL1, OSBPL8, OSGEP, OSTM1, OTUD1, OTUD4, OTUD7B, OTX2, OXER1, P2RX4, P2RX5, P3H1, P3H2, PABPC4, PACSIN2, PACSIN3, PAFAH2, PAIP2, PAK2, PALD1, PALM2AKAP2, PALMD, PAM16, PAN2, PAN3

Column: 41598_2024_70235_MOESM1_ESM.pdf-954-PAPLN
Genes (27): PAPOLB, PAPPA, PAPSS1, PARD3, PARK7, PARP11, PARP8, PASK, PAX9, PAXIP1, PAXX, PBLD, PBRM1, PBX1, PBX2, PC, PCDH15, PCDH17, PCDH18, PCDH19, PCDHB1, PCDHB14, PCDHGB5, PCDHGC4, PCF11, PCGF2, PCGF5

Column: 41598_2024_70235_MOESM1_ESM.pdf-955-PCK1
Genes (30): PCK1, PCK2, PCM1, PCMTD1, PCMTD2, PCNX1, PCNX4, PCSK6, PCTP, PCYT1B, PDCD10, PDCD6IP, PDCL, PDE5A, PDE6C, PDK2, PDK3, PDLIM4, PDLIM5, PDRG1, PDZD2, PDZRN3, PDZRN4, PEAK1, PEDS1, PEG10, PELI1, PELI2, PELI3, PELO

Column: 41598_2024_70235_MOESM1_ESM.pdf-956-PET117
Genes (31): PEX1, PEX2, PEX26, PEX3, PEX5, PF4, PFAS, PFDN2, PFDN5, PFKFB1, PFKFB2, PGA5, PGK2, PGP, PGPEP1, PGS1, PHACTR4, PHB1, PHF1, PHF13, PHF14, PHF2, PHF20, PHF20L1, PHKA2, PHLDA2, PHLDB2, PHOSPHO2, PHYKPL, PI4K2B, PI4KB

Column: 41598_2024_70235_MOESM1_ESM.pdf-957-PIGM_g6597_t1_1
Genes (28): PIGN, PIGV, PIGW, PIGY, PIGZ, PIK3C2A, PIK3CB, PIK3R1, PIK3R2, PIM3, PIP4P2, PIP5K1C, PIR, PISD, PITPNM1, PKDREJ, PKMYT1, PKNOX1, PKP4, PLA2G1B, PLA2G4B, PLA2G6, PLAAT2, PLAT, PLCB3, PLCD1, PLCE1, PLD1

Column: 41598_2024_70235_MOESM1_ESM.pdf-958-PLEC
Genes (28): PLEC, PLEKHA3, PLEKHB1, PLEKHB2, PLEKHF1, PLEKHF2, PLEKHG7, PLEKHN1, PLGRKT, PLK4, PLOD1, PLPBP, PLPP5, PLSCR5, PLXNA3, PMM2, PMS1, PNMA1, PNMA8A, PNP, PNPLA3, PNPLA7, PNPLA8, POGK, POGLUT1, POGZ, POLB, POLD4

Column: 41598_2024_70235_MOESM1_ESM.pdf-959-POLE4
Genes (32): POLR1D, POLR1G, POLR2F, POLR2G, POLR2I, POLR3D, POLR3E, POLR3GL, POLR3H, POMGNT1, POMK, POP1, POP7, POR, PORCN, POT1, POU2F1, POU2F3, POU3F3, PPARA, PPARD, PPCDC, PPFIBP1, PPFIBP2, PPIB, PPIG, PPIP5K2, PPM1M, PPP1R13B, PPP1R15A, PPP1R16A, PPP1R2

Column: 41598_2024_70235_MOESM1_ESM.pdf-960-PPP1R37
Genes (34): PPP1R3D, PPP1R3F, PPP1R7, PPP2R1A, PPP2R2A, PPP2R3A, PPP2R5E, PPP3R1, PPP4R1, PPP4R3B, PPP4R4, PPP6R1, PPP6R2, PRAF2, PRB1, PRCP, PRDM16, PRDM8, PREP, PREPL, PRICKLE1, PRIM1, PRIMA1, PRKACA, PRKAR1A, PRKCA, PRKD1, PRKD3, PRKRA, PRL, PRMT1, PRMT6, PRMT9, PRNP

Column: 41598_2024_70235_MOESM1_ESM.pdf-961-PRPF18
Genes (26): PRP4K, PRPF18, PRPF39, PRPF40A, PRR11, PRR13, PRR23A, PRR5, PRRC2C, PRSS36, PRUNE1, PRXL2A, PSAT1, PSIP1, PSMB5, PSMB8, PSMD11, PSMD14, PSMD4, PSME2, PSME4, PTBP2, PTBP3, PTCH2, PTGER4, PTGFR

Column: 41598_2024_70235_MOESM1_ESM.pdf-962-PTK6
Genes (28): PTPN12, PTPRC, PTPRF, PTPRG, PTPRH, PTPRM, PTPRQ, PUM1, PWWP3A, PXDN, PYCR1, PYCR2, PYROXD1, QARS1, QRFPR, QRICH1, QSER1, R3HCC1, R3HDM1, RAB11FIP3, RAB11FIP4, RAB11FIP5, RAB1A, RAB1B, RAB22A, RAB35, RAB41, RAB4B

Column: 41598_2024_70235_MOESM1_ESM.pdf-963-RABEP1
Genes (29): RABGAP1L, RABGGTB, RACGAP1, RAD21, RAD51, RAD54B, RAE1, RALB, RALGAPA1, RALGAPA2, RALGAPB, RALGDS, RALY, RAMP2, RANBP2, RANGAP1, RANGRF, RAP1GAP, RAP1GDS1, RAPGEF2, RAPH1, RARG, RASAL2, RASGRP1, RASL10A, RASSF7, RB1CC1, RBAK, RBCK1

Column: 41598_2024_70235_MOESM1_ESM.pdf-964-RBFOX2
Genes (25): RBM10, RBM11, RBM12B, RBM15B, RBM23, RBM27, RBM28, RBM3, RBM33, RBM45, RBM4B, RBM5, RBMS3, RBP7, RBX1, RC3H1, RCBTB1, RCC1, RCC1L, RCE1, RCN3, RECQL4, RECQL5, REELD1, REEP4

Column: 41598_2024_70235_MOESM1_ESM.pdf-965-RELT
Genes (25): REM1, REPIN1, REPS2, REX1BD, RFK, RFX1, RFX7, RGL1, RGL3, RGS11, RGS12, RGS18, RGS19, RGS4, RHBDL3, RHEB, RHOG, RHOT1, RIBC1, RIC1, RIC3, RIC8B, RIF1, RIIAD1, RIMKLA

Column: 41598_2024_70235_MOESM1_ESM.pdf-966-RIMS1
Genes (30): RIN1, RIN2, RIOX2, RIT1, RLF, RLIG1, RLIM, RMI1, RMND5B, RNASE4, RNASEH1, RNASEK, RNASEL, RNF113A, RNF114, RNF115, RNF121, RNF130, RNF138, RNF141, RNF144B, RNF166, RNF167, RNF180, RNF208, RNF213, RNF215, RNF223, RNF43, RNF44

Column: 41598_2024_70235_MOESM1_ESM.pdf-967-RNF7
Genes (29): RNF8, RNFT1, RNH1, RNPC3, RNPEP, RNPEPL1, RO60, ROBO1, ROBO2, ROM1, RP2, RPGRIP1, RPL10, RPL12, RPL13, RPL14, RPL15, RPL17, RPL18A, RPL19, RPL21, RPL23A, RPL24, RPL26L1, RPL27, RPL27A, RPL28, RPL29, RPL31

Column: 41598_2024_70235_MOESM1_ESM.pdf-968-RPL35A
Genes (29): RPL36, RPL36A, RPL37A, RPL3L, RPL4, RPL6, RPL7A, RPLP1, RPN2, RPP38, RPRD2, RPS15, RPS3, RPS5, RPS6, RPS6KA6, RPS6KL1, RPTOR, RPUSD2, RPUSD4, RREB1, RRM1, RRM2, RRM2B, RRN3, RSAD1, RSBN1, RSKR, RSL1D1

Column: 41598_2024_70235_MOESM1_ESM.pdf-969-RSPH6A
Genes (29): RSPH9, RSPO2, RTBDN, RTEL1, RTN2, RTN3, RTN4, RTP2, RTTN, RUBCNL, RUFY3, RUVBL1, RYR2, S100A10, S100A11, S100A13, S100A16, SACS, SALL1, SAMD1, SAPCD1, SAR1B, SAT1, SATB2, SCAF1, SCAF4, SCAND3, SCLY, SCMH1

Column: 41598_2024_70235_MOESM1_ESM.pdf-970-SCMH1
Genes (34): SCO1, SCP2, SCPEP1, SCYL3, SDHAF2, SDSL, SEC14L1, SEC22B, SEC23IP, SEC24A, SEC24C, SEC31B, SECISBP2, SELENOI, SEMA3G, SEMA4F, SEMA5B, SENP2, SENP6, SENP7, SENP8, SEPHS1, SEPTIN4, SEPTIN5, SEPTIN6, SEPTIN7, SEPTIN8, SERINC1, SERPINB6, SERPINE3, SESN3, SESTD1, SETBP1, SETD1A

Column: 41598_2024_70235_MOESM1_ESM.pdf-971-SETD1A
Genes (29): SETD2, SETD5, SETD7, SETD9, SETDB1, SETDB2, SFMBT2, SFPQ, SFRP4, SFXN1, SGK3, SGO2, SGPL1, SGSH, SH2D4A, SH2D5, SH3BGRL3, SH3BP2, SH3RF1, SHISA8, SHKBP1, SHPK, SHPRH, SIGLEC10, SIGMAR1, SIM1, SIN3B, SIPA1L1, SIPA1L3

Column: 41598_2024_70235_MOESM1_ESM.pdf-972-SIRPA
Genes (32): SIRT2, SKAP1, SKIC3, SKP1, SLC11A1, SLC12A3, SLC12A5, SLC12A6, SLC12A8, SLC16A1, SLC16A3, SLC16A5, SLC17A5, SLC1A6, SLC20A1, SLC20A2, SLC22A13, SLC25A10, SLC25A17, SLC25A20, SLC25A28, SLC25A33, SLC26A3, SLC26A5, SLC26A8, SLC27A1, SLC29A3, SLC2A10, SLC2A11, SLC2A9, SLC31A2, SLC35D1

Column: 41598_2024_70235_MOESM1_ESM.pdf-973-SLC35D2
Genes (31): SLC35D3, SLC35F2, SLC38A10, SLC39A1, SLC39A13, SLC39A3, SLC3A2, SLC41A1, SLC44A2, SLC44A3, SLC46A1, SLC49A4, SLC4A3, SLC4A5, SLC4A7, SLC52A2, SLC5A12, SLC5A3, SLC5A6, SLC66A1, SLC66A3, SLC7A14, SLC8A1, SLC9A7, SLC9B1, SLCO3A1, SLFN14, SLIT3, SLK, SLMAP, SLX1A

Column: 41598_2024_70235_MOESM1_ESM.pdf-974-SMAD3
Genes (33): SMAD5, SMAGP, SMARCA4, SMARCAD1, SMARCAL1, SMARCC2, SMARCD1, SMC4, SMG7, SMIM10, SMIM12, SMIM8, SMNDC1, SMPDL3A, SNAPC4, SNAPIN, SNORC, SNRK, SNRPA1, SNRPB2, SNRPD3, SNTG1, SNW1, SNX13, SNX14, SNX24, SNX33, SNX8, SOCS3, SOCS6, SOD3, SOS1, SOWAHA

Column: 41598_2024_70235_MOESM1_ESM.pdf-975-SP100
Genes (33): SP140L, SPA17, SPACA9, SPACDR, SPAG1, SPAG5, SPATA24, SPATA2L, SPATA31D1, SPATA33, SPECC1L, SPG21, SPHK1, SPHK2, SPIB, SPIN2B, SPIN4, SPINDOC, SPINT2, SPNS2, SPOCK1, SPOUT1, SPPL3, SPRING1, SPRYD3, SPSB3, SPTAN1, SRC, SRCIN1, SREK1, SRFBP1, SRGAP2, SRP68

Column: 41598_2024_70235_MOESM1_ESM.pdf-976-SRRM1
Genes (24): SRRM1, SRRM4, SRRT, SRSF11, SRSF2, SRSF3, SRSF6, SSH3, SSX2IP, ST14, ST3GAL1, ST3GAL2, ST3GAL3, ST3GAL4, ST6GALNAC5, ST7, STAC, STAG2, STAMBP, STAR, STARD10, STARD3NL, STARD6, STARD9

Column: 41598_2024_70235_MOESM1_ESM.pdf-977-STARD9
Genes (31): STAT1, STAT3, STAT5A, STAT6, STAU1, STK11, STK11IP, STK16, STK24, STK36, STMND1, STN1, STOML1, STRA6, STRADA, STRBP, STRN, STUB1, STX8, STXBP5, SUB1, SUCLA2, SUCO, SUGP2, SUGT1, SULF1, SULF2, SULT1C4, SUMO1, SUMO2, SUPT6H

Column: 41598_2024_70235_MOESM1_ESM.pdf-978-SUPT6H
Genes (27): SUPT7L, SURF6, SUSD6, SVBP, SYDE2, SYMPK, SYNE1, SYNE2, SYNGAP1, SYNPO2, SYT9, SYTL1, TAB2, TAB3, TAC1, TADA2A, TADA3, TAF1, TAF10, TAF1B, TAF1C, TAF1D, TAF4, TAF5, TANC1, TAOK1, TAPT1

Column: 41598_2024_70235_MOESM1_ESM.pdf-979-TARDBP
Genes (28): TARDBP, TARS1, TASOR2, TATDN2, TBC1D10B, TBC1D12, TBC1D16, TBC1D19, TBC1D2B, TBC1D30, TBC1D7, TBK1, TBL1X, TBL2, TBPL1, TBPL2, TCEA3, TCEAL1, TCEAL4, TCERG1, TCF19, TCF20, TCF3, TCF7, TCF7L2, TCTA, TDRD10, TDRD3

Column: 41598_2024_70235_MOESM1_ESM.pdf-980-TEAD2
Genes (30): TEAD3, TEC, TECPR1, TECPR2, TECRL, TEDC1, TEF, TENT4A, TENT4B, TENT5A, TEP1, TEPSIN, TERF1, TES, TESPA1, TET1, TET3, TEX2, TEX261, TEX30, TEX44, TF, TFAP2A, TGFB1, TGFBRAP1, TGIF1, THADA, THAP1, THAP12, THAP4

Column: 41598_2024_70235_MOESM1_ESM.pdf-981-THNSL1
Genes (28): THOC3, THOC5, THOC6, THSD1, THSD7A, THTPA, THUMPD1, THUMPD3, TIAM1, TIGD3, TIMM17B, TIMM21, TIMP1, TINAG, TIPIN, TJAP1, TK2, TKFC, TLE1, TLE2, TLE3, TLE4, TLE5, TLK1, TLN2, TLR6, TLR8, TM2D3

Column: 41598_2024_70235_MOESM1_ESM.pdf-982-TM6SF1
Genes (32): TM6SF1, TMC6, TMCC1, TMCC3, TMCO1, TMEM109, TMEM11, TMEM116, TMEM117, TMEM128, TMEM138, TMEM161A, TMEM171, TMEM176A, TMEM178A, TMEM183A, TMEM184A, TMEM185A, TMEM187, TMEM198, TMEM201, TMEM207, TMEM209, TMEM210, TMEM219, TMEM223, TMEM232, TMEM236, TMEM242, TMEM245, TMEM248, TMEM26

Column: 41598_2024_70235_MOESM1_ESM.pdf-983-TMEM262
Genes (30): CATSPERH, TIPE1, TMEM266, TMEM267, TMEM35B, TMEM37, TMEM41A, TMEM43, TMEM51, TMEM63A, TMEM80, TMEM88, TMF1, TMOD1, TMPO, TMT1A, TMX1, TMX3, TMX4, TNC, TNFRSF1A, TNFSF12, TNIP1, TNIP2, TNK1, TNK2, TNNC1, TNRC18, TNRC6A, TNS1

Column: 41598_2024_70235_MOESM1_ESM.pdf-984-TNS3
Genes (32): TOM1, TOMM70, TOP2B, TOP3A, TOP3B, TOPBP1, TOR1A, TOX, TOX4, TP53BP1, TP53BP2, TP53INP1, TPCN2, TPK1, TPM3, TPPP3, TPR, TPX2, TRAF1, TRAK1, TRAPPC1, TRAPPC2L, TRAPPC9, TRIB2, TRIM27, TRIM3, TRIM32, TRIM33, TRIM41, TRIM66, TRIM68, TRIM7

Column: 41598_2024_70235_MOESM1_ESM.pdf-985-TRIO
Genes (33): TRIO, TRIP12, TRIP4, TRMT13, TRMT5, TRMT61B, TRMU, TRNAU1AP, TRNP1, TRPC5, TRRAP, TRUB2, TSEN15, TSEN54, TSG101, TSLP, TSNARE1, TSPAN3, TSPYL2, TST, TTC21A, TTC28, TTC39B, TTLL10, TUBA1C, TUBA3C, TUBA4A, TUBB, TUBD1, TUBGCP6, TULP4, TUT4, TUT7

Column: 41598_2024_70235_MOESM1_ESM.pdf-986-TWF1
Genes (26): TXLNA, TXNDC12, TXNL4A, TXNRD1, TYROBP, UBA1, UBAP2L, UBE2V1, UBE3A, UBE3B, UBFD1, UBL7, UBQLN4, UBR3, UBR5, UFL1, ULK1, UNC13B, UNK, UPF3A, UQCC2, UQCC4, UQCRQ, URGCP, USF1, USF3

Column: 41598_2024_70235_MOESM1_ESM.pdf-987-USH1G
Genes (32): USP1, USP21, USP25, USP28, USP3, USP34, USP35, USP45, USP48, USP54, UTP15, UTP25, UTP3, UTRN, VAPB, VARS2, VASP, VBP1, VCPKMT, VIRMA, VPS11, VPS13D, VPS16, VPS28, VPS37A, VPS37C, VPS4A, VPS51, VPS52, VPS54, VPS72, VSIG10L

Column: 41598_2024_70235_MOESM1_ESM.pdf-988-VWA1
Genes (33): VWA5A, VWA7, VWCE, WASHC1, WASL, WBP1, WBP11, WBP1L, WDFY1, WDFY3, WDR1, WDR11, WDR20, WDR3, WDR47, WDR5, WDR59, WDR6, WDR76, WDR89, WDR90, WDR93, WDSUB1, WEE2, WFDC3, WFIKKN2, WIPI1, WNK1, WNT5A, WRAP53, WRN, WT1, WTAP

Column: 41598_2024_70235_MOESM1_ESM.pdf-989-XPO4
Genes (23): XPO7, XRN1, XRN2, YAF2, YAP1, YES1, YJU2B, YWHAZ, ZBED3, ZBTB21, ZBTB24, ZBTB25, ZBTB39, ZBTB4, ZBTB40, ZBTB44, ZBTB6, ZC3H14, ZC3H4, ZC3HAV1L, ZCCHC14, ZCCHC7, ZCCHC9

Column: 41598_2024_70235_MOESM1_ESM.pdf-990-ZDHHC12
Genes (27): ZDHHC14, ZDHHC17, ZDHHC20, ZDHHC24, ZDHHC5, ZEB2, ZFAND3, ZFAND5, ZFAND6, ZFP3, ZFP36L2, ZFP41, ZFP42, ZFP82, ZFR, ZFTRAF1, ZFX, ZFYVE1, ZFYVE21, ZGPAT, ZKSCAN1, ZKSCAN5, ZMAT3, ZMIZ1, ZMIZ2, ZMYM3, ZMYND19

Column: 41598_2024_70235_MOESM1_ESM.pdf-991-ZNF135
Genes (31): ZNF143, ZNF146, ZNF148, ZNF169, ZNF19, ZNF197, ZNF2, ZNF202, ZNF205, ZNF207, ZNF211, ZNF212, ZNF219, ZNF24, ZNF250, ZNF256, ZNF260, ZNF264, ZNF266, ZNF282, ZNF326, ZNF333, ZNF335, ZNF34, ZNF354A, ZNF383, ZNF384, ZNF391, ZNF396, ZNF398, ZNF408

Column: 41598_2024_70235_MOESM1_ESM.pdf-992-ZNF418
Genes (28): ZNF423, ZNF425, ZNF438, ZNF445, ZNF451, ZNF462, ZNF470, ZNF48, ZNF532, ZNF548, ZNF551, ZNF558, ZNF568, ZNF574, ZNF599, ZNF606, ZNF615, ZNF621, ZNF623, ZNF639, ZNF652, ZNF658, ZNF664, ZNF665, ZNF667, ZNF674, ZNF7, ZNF709

Column: 41598_2024_70235_MOESM1_ESM.pdf-993-ZNF709
Genes (23): ZNF709, ZNF711, ZNF740, ZNF782, ZNF784, ZNF785, ZNF79, ZNF804A, ZNF829, ZNF845, ZNF862, ZNF883, ZNFX1, ZNHIT1, ZNHIT2, ZNHIT6, ZPR1, ZSCAN12, ZSCAN21, ZSCAN26, ZSCAN32, ZSWIM4, ZSWIM7
